Paper: PMC9905740
Gene lists read by software from the paper's tables and supplementary files (Rummagene). Names were converted to human gene symbols, whatever the organism studied; row order is not kept.

Column: fnagi-15-1090223.nxml--Gene
Caption: Traits association analysis (**Table 2**)  The reported traits of selected SNP searched in phenoscannerHLA-DRB1MS4A4ESPI1APOEAPOC1ABCA7NECTIN2CR1BIN1OARD1CD2APEPHA1CLUPTK2BRP11-138I18.2RNU6-560PSLC24A4CEACAM16TRAPPC6A
Genes (17): TRAPPC6A, CR1, SPI1, APOE, CEACAM16, SLC24A4, MS4A4E, ABCA7, EPHA1, CLU, OARD1, APOC1, NECTIN2, BIN1, HLA-DRB1, PTK2B, CD2AP
